Gene lists read by software from the paper's tables and supplementary files (Rummagene). Names were converted to human gene symbols, whatever the organism studied; row order is not kept.

Genes (93): AADAC, AKT2, ARID5B, ARNT, ATM, BCL11A, BMP5, BRF2, CAD, CARD11, CCDC6, CCND1, CCND3, CCNE1, CCNE2, CDK12, CDK4, CDK6, CHD1L, CNNM3, CRHR2, CSE1L, CTBP2, CTNNB1, DCTD, DENND5B, DHX57, DIS3, DSTN, EGFR, ELP4, ERBB2, ERCC2, FANCG, FCMR, FGFR1, FGFR2, FGFR3, FOXA1, FOXP1, GAK, HERC3, HMGA2, HMGCS2, HOOK3, IGF1R, IGFBP1, IQCM, IRF4, KDM2A, KMT2A, MCL1, MDM2, MDM4, MEN1, MET, MMP8, MORC1, MTCL1, MUTYH, MYC, MYCL, MYCN, NCOA2, NFKBIA, NPAP1, NRAS, PAF1, PAGE3, PAK1, PDGFRA, PDHX, PHF6, PPP4R3B, RIMKLB, RORC, RTCA, SBDS, SCAND1, SGCG, TADA2A, TBX2, TERT, TET1, TNF, TNFRSF13B, TRIO, URI1, USP22, WNT1, WWTR1, YAP1, ZBTB10
Column: 41592_2026_3264_MOESM4_ESM.xlsx-FISH_results-Gene

Genes (13): ADAM9, BRF2, CCND1, CTTN, DDHD2, FGF3, FGF4, FGFR1, GAB2, INTS4, LSM1, PAK1, RSF1
Column: 41592_2026_3264_MOESM11_ESM.xlsx-Figure2e-gene1

Genes (14): CCND1, CTTN, DDHD2, FGF3, FGF4, FGFR1, GAB2, INTS4, KAT6A, LSM1, NSD3, PAK1, RSF1, ZNF703
Column: 41592_2026_3264_MOESM11_ESM.xlsx-Figure2e-gene2

Paper: PMC13736199
